Gene lists read by software from the paper's tables and supplementary files (Rummagene). Names were converted to human gene symbols, whatever the organism studied; row order is not kept.

Genes (20): SIGLEC8, HRH4, SLC29A1, CDK15, CCR3, ADORA3, PMP22, PRSS33, OLIG2, PIK3R6, ALOX15, RAB44, PTGDR2, IL33R, IL17RB, IL5RA, PLAAT5, CEBPE, CLC, SMPD3
Column: v1.xml-Table_2-Unnamed_0

Paper: PMC9336185
